Paper: PMC6973279
Gene lists read by software from the paper's tables and supplementary files (Rummagene). Names were converted to human gene symbols, whatever the organism studied; row order is not kept.

Column: ANAE-75-e111-s003.xlsx-Sheet1-Gene
Caption: and the RSU1 SNPs became significant (p = 0.049) (see also Supporting Information Table **S2**)  Table S2. Logistic regression analysis results for the replication cohort with all patients with pain included (NRS > 0) versus no pain group (NRS = 0)  Click here for additional data file
Genes (10): CRTC3, DLG2, EDNRA, FNDC3B, IQGAP1, NAV3, PJA2, RSU1, TLL2, TMEM63B

Column: ANAE-75-e111.nxml--Meta_analysis
Caption: After quality control and imputation, 6,**2**  Association results of the top genomic loci with suggestive genome‐wide association in the discovery cohort (p < 1 × 10−5)GeneaFNDC3BLOC101927025LOC100616530NAV3TLL2LOC101926964RSU1IQGAP1PJA2LOC105373891CRTC3
Genes (7): CRTC3, FNDC3B, IQGAP1, NAV3, PJA2, RSU1, TLL2
